Paper: PMC9763236 (part 2 of 3)
Gene lists read by software from the paper's tables and supplementary files (Rummagene). Names were converted to human gene symbols, whatever the organism studied; row order is not kept.

Column: 41525_2022_344_MOESM7_ESM.xlsx-WBBC-symbol
Caption: of Type 1 through Type 4 gnomAD variants were generated for each of the 2**6**  Dataset S6
Genes (2175): NEFL DSC2 MKKS GJB3 SEC23A AASS ATP13A2 IL21R TIMM50 CASP14 MYO6 HYLS1 SPEF2 CD3D OTOA ABCA2 DCDC2 TRMT1 VPS33B SLC7A9 ALKBH8 GALNT3 PYCR2 MYO5B NBAS CHMP1A PEX5 NPR2 EDN3 F2 CARS2 CRYAB USP53 LMAN1 ADGRG1 TTC12 NDE1 PRKRA HAMP SLC9A1 ACADVL SLC19A2 SZT2 TPO POLG STAG3 LRTOMT NDUFA11 KIF7 PIGB HPS5 TMC8 TRPV6 NDUFC2 GSR GUCY2C ERBB3 ZNF335 MSH3 GNS KCNJ11 EIF2B3 COL3A1 RBBP8 IL36RN FOXRED1 IQCE POC1B CPA6 IDUA HTRA2 NUP88 NUBPL ADAMTSL2 FTL HPS4 COL27A1 DNM1L IRF9 TPRKB ADAR HOXC13 SLC25A46 TTC29 DYNC1I2 TYK2 HPD SCARF2 CTSA SLC4A11 CA5A MBOAT7 COQ4 NSRP1 COLEC10 EXOSC5 MPZL2 FOCAD ARFGEF2 LIPT1 RNASEH2B UMPS ABHD5 RNF216 STAT1 WRN PIGV KDM5B MYO3A MAPT HYDIN SLC30A9 TAP2 MYBPC3 FIBP POLR3K UROS LMNA EIF2B5 DSTYK SLC6A19 LIG1 NFU1 EPCAM TELO2 PHKG2 SLC6A17 DRC4 SULT2B1 TFR2 P3H1 C4A MINPP1 WNT1 GJB2 DDRGK1 ADAM22 DAG1 FDXR RPGRIP1 CSTB TCF3 TARS2 RNF168 CA12 LAMA3 VARS2 FOLR1 SNAI2 LIFR PGM1 SLC12A2 ABCG5 NDUFS7 CFAP69 HHAT CCDC32 LIG4 CFAP47 LAMC3 ALX3 CACNA2D2 SEPSECS BBS1 POU1F1 SLC22A12 VPS53 DCC KARS1 TBXAS1 TECRL NPC1 PDHA2 ELOVL1 AFG2B TAF2 PUS7 ADGRG6 CTDP1 NDUFS6 RD3 ADCY6 MMADHC TRAPPC11 FKRP DSG2 REEP6 AAAS NEK9 VIPAS39 DYSF ADSL GLRB AVIL TRNT1 PHYH PHKB COG6 CCDC8 IFT74 C14orf39 MPO ASAH1 FAN1 ABCC9 DHFR GALE GLYCTK SLC26A4 PLK4 IMPG2 DCHS1 GLE1 RALGAPA1 FTCD METTL23 CYP2U1 CARS1 CLN5 GNB3 ACAD9 AP4B1 GAD1 PRKCD UNC45A MCM10 ARSK HINT1 FYCO1 TMIE HPS6 HIKESHI AARS1 NTNG2 MTFMT DZIP1 PNPLA2 CUBN HERC1 ACADSB POC1A TBC1D7 AIMP2 SLC35A1 FCSK MFRP SLC37A4 PRORP CDT1 HFM1 RFC1 DOCK6 SLC11A2 CARD11 RIMS2 SLURP1 DNAH8 B3GALT6 SUCLG1 LIAS POLR3GL WDR73 ALG3 OTOGL MMAA CYB5R3 SLC1A4 PTS PADI3 C3 RNASEH2A CIITA COL17A1 ELOVL4 LRSAM1 SCN4A ENTPD1 RSPO2 BRAT1 COL11A1 CPAMD8 USH2A ITGA8 EIF2B1 ZBTB11 NEB PCNT ALDH1A2 CLDN16 ST14 F11 HGSNAT KIAA0753 UFM1 DCPS MARS1 STRA6 FH CSF3R NDUFS4 CCBE1 CAPN3 DOCK8 BFSP1 UVSSA DRAM2 CWF19L1 CHRM3 NDUFA9 ZNF341 GTF2E2 ADAMTS13 CNGB3 TAPT1 SCN5A MC4R C2CD3 ERCC6 PDE6C NPHP4 GNRHR VPS50 AP5Z1 DUOXA2 RFX5 SPPL2A TRAPPC12 RFXANK RXYLT1 POLR1D NEK10 MYO15A MNS1 PRMT7 CRADD WNT7A MCEE CAPN1 TMEM132E NUP133 TF POMK IBA57 COA8 ASL LRIT3 JAM2 ARSG CEP250 SLC6A6 TRIOBP PLEKHG2 LMBR1 VHL PEX19 DSG1 MYBPC1 IKBKB GPI CANT1 CTPS1 TECTA TLCD3B GNMT GYS2 F13B RAG1 ANKS6 COL25A1 CIB1 PCCB SPTA1 PIGN RPE65 MESP2 CYB5A PTPN23 SPTBN4 SEMA4A RIN2 ALDOB DOCK2 RMP64 COG1 CIROP MEOX1 GNB5 ARHGEF18 TG NSUN2 GRIA3 B3GLCT RDH5 EPB41 XRCC2 CD55 TREX1 EXOSC9 AHI1 WARS2 ABCA1 CLCN7 SLC12A6 TNXB ERCC6L2 MASP2 PLA2G7 AR TANGO2 CIB2 EIF2AK2 LRP5 TMEM231 TUBGCP2 ABAT GLDN SVBP ESRRB KIF14 PEX12 JAK3 INPP5K ACADS ARL6 LIG3 FGF23 MCPH1 SLC25A20 BTD PROM1 PPP2R3C MASP1 NECTIN1 VAC14 ACY1 PIEZO1 TMEM107 ASPH OXR1 DSE TTC21A SPART CHRNA1 TSFM DPH1 TECPR2 DDX11 AIFM1 PMPCB IFT122 ANAPC7 PIK3CD DYM PHF8 GNAT1 PKD1L1 ATP1A2 CLCN2 SLC6A5 TSEN54 UBE4A COL18A1 JAGN1 MYO7A CDK5RAP2 CCDC88C MFN2 PCDH12 KLK4 NPHP1 CYP26C1 FLVCR1 FANCM SLC2A2 NDUFS1 UQCRC2 SDHD NT5C2 MAN2C1 SLC25A13 DNAJC19 AMACR CLCC1 ARMC2 COL7A1 RRM2B STT3A TBC1D8B SCO2 USH1C GPHN PLOD3 ZNF142 WWOX DNAAF3 SLC2A9 MSTO1 PCDHGC4 AP1B1 GPT2 PNP VPS13B SLC38A8 WDPCP DST SLC2A10 TSEN2 SUCLA2 RIPK4 RYR1 IQSEC1 SLC6A9 CPSF3 OTOG MIPEP ESCO2 PRPH2 IL17RC KIAA0586 DAAM2 WNT10A NANS SPIDR OCA2 MAPKBP1 CTSC NR1H4 LHX3 XDH CSPP1 NAGS GAA TRMU FCHO1 CFAP65 XPA ATAD3A TUSC3 PIGO TEX11 SLC26A2 MECR JPH2 HPDL HAX1 PADI6 SLC24A4 RP1L1 SMG8 AGL EMC10 SGCG DEAF1 ADA2 SETX AMBN MYORG ALDH7A1 HOXB1 DLL3 MEGF10 PTH1R SLC39A4 EMP2 AFG3L2 LBR TP53RK GJB6 CILK1 VPS35L DOCK3 NAA20 C5 DNASE2 PIGH HIBCH TBC1D24 FARSB OTUD6B FAT4 TDP2 MICOS13 SLC6A20 ATP6V1A EXPH5 HSPA9 IFT54 LFNG GPNMB CYP27B1 ORAI1 DNAH17 IGHMBP2 SCAPER HELLS NDUFAF6 CYP2R1 STRADA AIMP1 LRRC56 FANCD2 PLA2G4A IL6R INTS1 PTPRQ ALDH5A1 SLC2A1 P2RY12 AEBP1 TET3 F12 LTBP1 LRP4 PCYT2 SLC39A7 GORAB SUN5 SGCB PDZD8 BCAS3 UBE2T TRMT5 PPIB IARS1 CRYBB1 FDX2 MRPS34 MUSK FBXO43 AFG2A SVIL ATP5MK ROBO3 MYOD1 ANAPC1 CRBN CFAP45 PREPL SMARCD2 TIA1 MPLKIP WEE2 BMP1 IL17RD COL1A2 FERMT1 SNX10 SLC22A5 ALG1 GPR179 TREH PIBF1 GYG1 ADGRV1 CTNS PISD PSAT1 NUP188 BCHE SBF2 PMM2 NEK1 MPL GNPTAB PDE6G TRIM2 DYNC2H1 MME NDUFA6 STAT5B XK MMP20 KRT18 PXDN APC2 SLC12A3 PEX10 GFER NDUFAF1 TNFRSF11B TGM5 TMEM126B HPS3 PEX16 NBN CFAP251 UBA5 MADD LRP2 IRAK4 MYLK TIMMDC1 TACR3 DMXL2 M1AP RTN4IP1 KATNIP ORC4 ABCB11 TBCE PSMB10 APOE PLPBP CACNA1F NGLY1 LOXHD1 PMS2 TMX2 SARS2 CPE ETHE1 CEP164 CDC14A TOR1A MARS2 COG4 CLDN10 CDSN SLC26A8 F5 SPG11 POLR3A ADSS1 SARS1 ACOX2 XYLT1 SGCD DPAGT1 DLD TTN EDNRB EVC2 BLOC1S5 MAK GNE TBC1D2B MYL1 CYP27A1 RSRC1 AMT GATA5 EIF2B2 LCAT LARS2 SUGCT MARVELD2 CYBA ALPL LMOD3 AIPL1 ERCC1 TET2 PDSS1 NDUFV1 CHRNE MED25 DHCR24 LCT EDAR NDUFA8 STIM1 SRD5A2 AGTPBP1 MPZ KIF1A TULP1 NCAPD3 MOCS2 LIPT2 PLXNA1 TRDN SPATA7 GP1BA TMEM67 CDAN1 ALG13 MEGF8 CHRNA3 DNAJC21 SERPINF1 FSIP2 ATM CSGALNACT1 POLE TRIM37 ITGA2B ENO3 FERRY3 JAM3 LIPH ALDH18A1 EARS2 EPM2A NTRK1 GCDH SYNE1 IFNAR2 PJVK CHSY1 CYP4V2 UQCC2 FUCA1 COQ2 PGAM2 DHX37 ARL2BP SGO1 SBF1 SERPINF2 CC2D2A PROS1 PROP1 CNGA3 CAST GNPTG NAXE SLC10A7 LONP1 DNAH10 SERPINH1 KIZ COQ6 BLM SLC13A5 TYR BLVRA MYH11 NDST1 CFAP58 METTL5 ANO5 CSF2RB CEP19 LHCGR TRPM6 SGSH LEPR SEC23B APOB GPR68 DYNC2LI1 FASTKD2 GLA GRHPR COL6A2 SLC25A38 TPK1 FAM20A PDZD7 GLIS3 RPL3L ERCC5 COX4I1 TAPBP DNAJB2 MYO9A CHST6 SDCCAG8 XPNPEP3 TXNL4A ZNF526 HTT STIL SLC52A3 OPA1 SLX4 UPB1 TKFC SLC45A2 ATR RMND1 NCF4 CEP78 WNT10B GRIN1 KCNJ10 DBH GCGR CDK10 WDR19 TARS1 CSF1R HMX1 COLEC11 ANGPTL3 MTX2 AOPEP SLC7A14 MYO1E ATRX MCM3AP PITRM1 H6PD CFD SP110 QRICH2 GP1BB PSAP GBA1 PDXK GRIP1 SMPD1 HADHB NCAPG2 FARS2 DIAPH1 DHODH IMPG1 KLHL3 POLH FOXP3 SMOC1 UNC13D TMTC3 CPT2 PRLR STX3 HMGCS2 HSD17B4 DNAJC3 GLDC SQOR DSG4 C2 ASS1 GEMIN5 BEST1 IFT81 UNC45B GOT2 NPHP3 WDR62 BRCA2 IRX5 LAMA1 ITGB6 CCDC39 HSPD1 ATP6V0A1 FOXE1 HJV MEFV PARK7 KPTN TGDS PEX1 ILDR1 SRD5A3 POLR3B CFAP44 SNX14 ZFYVE26 AGPS SMO RAPSN ADAMTSL4 FANCG NCF1 MAT1A SLC5A7 VARS1 NKX6-2 LMBRD1 TYMP FLAD1 NDUFAF5 CLMP HGF HSD11B2 NAPB FLNB MC2R PIGU CP PLVAP TTC21B ANTXR2 SLC34A2 OTOF POR FBP1 PIGQ F13A1 SLC5A2 SLC4A4 CPOX GDF5 AKR1C2 TMEM260 COX4I2 B9D1 VMA22 SOBP GEMIN4 OGDHL IL12RB1 SMG9 RSPH1 FXN DDHD1 UBR1 DENND5A WASHC4 CENPF ITCH AFP CPT1A FGF5 MSH6 CA8 IFT52 ARSA RTEL1 MSH4 TCN2 DNAJC6 FECH DNAH5 TMPRSS6 GALC DBT SLC9A3 SCO1 DONSON TOP3A FRAS1 CFAP43 DHPS PRKDC CYP2C19 GALNS ATP6V0A4 DRC2 LIPC SLC39A13 FLI1 IVD DARS2 KLKB1 ACAN CHRNG SNAP29 GALNT2 TBC1D23 SERAC1 RP2 TBX19 CD3E MTHFR MED17 SLCO2A1 GH1 BSND TCTN2 KCNV2 PIGM KIDINS220 C2orf69 OSGEP PC CEP112 POLRMT ZSWIM7 PIGC SLC45A1 KCNQ1 SDR9C7 PRSS56 TMEM53 MOGS BAAT DNAAF1 CNNM4 GRM6 COX16 ODAD4 KY RBP4 NPPA MKS1 POP1 HSF2BP NARS1 LINS1 LAT F7 IL11RA PANK2 RAB27A MSRB3 B2M ARV1 COL13A1 ADGRG2 ALMS1 FANCA NUP93 IDH3A PEX3 HPS1 CYC1 GCNT2 PARN ZMYND10 TPP1 SOST GSS PIGY DLAT IL10RA DHCR7 UGP2 ARL13B PAPPA2 PLOD1 PGM3 MYO5A ITGB4 OBSL1 ECM1 CNGB1 CEP120 SPINK1 SQSTM1 NEU1 DTYMK MVK ORC6 AGRN FANCB FKTN ABCB4 SORD LIPE EIF4A3 TRIP13 PGAP2 BCKDHA SLC12A5 RSPO4 NR0B2 CC2D1A ATP2A1 BTG4 CDH3 TRAIP MLH1 MTHFS DDOST UNC80 NDUFAF8 SHOC1 AK2 CYP17A1 AGK FANCF EPG5 C8B ANOS1 HSD3B7 VAMP1 ATCAY COX15 SLC25A19 FGA NSUN3 KCNMA1 GHSR MYF5 TONSL LRBA RIPK1 ADAMTS2 QARS1 PLA2G6 EGR2 ERAL1 TRAPPC9 CHST3 SH3TC2 IL7R MAP3K20 XRCC4 NAGA FCGR3A TTC5 DNHD1 COG7 PLCZ1 B3GAT3 MTO1 TAT ITGB2 SLC25A26 AMHR2 ETFB CCDC40 AARS2 SYN1 CDC45 QRSL1 PIDD1 BBS9 SLC19A3 CHKB TMC6 TBCK CCT5 LYST DNAH9 AP4S1 TRAPPC6B FRRS1L TOP6BL WBP2 DDC GLB1 MAN1B1 CEP57 P3H2 LEMD2 CCDC174 PPA2 LRRK1 RAB28 CACNA2D4 ARMC9 ZFP57 STAC3 TRIT1 ARHGDIA RNASEH1 LHB OPLAH HTRA1 GINS1 RP1 TERB1 CA2 ENAM TTC7A BBS5 MMP13 MOCOS FANCL SLC4A1 SLC34A3 NME8 VPS13C CERKL COL11A2 LAMC2 MYPN ATP13A3 MCCC1 B4GALT7 ANKLE2 HSD17B3 ANTXR1 FANCC LGI3 BBS12 CATSPER1 BMPR1B GFPT1 MTR HPGD TCIRG1 SLC25A1 ADK NR2E3 CBLIF RFX6 PSMC3IP GYS1 GLRX5 GBE1 ECEL1 MYH2 ALOXE3 C12orf57 NRCAM SLC34A1 ZNHIT3 ITK HGD CYP21A2 SERPINA1 DNAI1 VPS33A MYMK SERPINB7 HPSE2 CFAP52 CAD SLC13A3 GPSM2 IFT43 OPTN PLCH1 KISS1R GON7 ADAMTS10 AIRE KRT83 DMGDH ALDH4A1 BLOC1S3 MLYCD ZNFX1 EMC1 DGUOK CAVIN1 WDR35 INPP5E EML1 DNAI2 POMGNT2 NPC2 L2HGDH SKIC3 STAG2 DRC1 PEX26 WFS1 FLVCR2 UQCRQ WDR4 SLC36A2 CD8A TNFRSF10B KIF12 NBEAL2 PINK1 RPGR RHO TOE1 CEP135 ANK3 TPP2 CHST14 TAF8 KIFBP F8 FGB LTBP2 HBB PUS1 BIN1 CTH CRB1 FANCE HAVCR2 COL4A4 NOP10 PIGT FANCI FCN3 AMH CEACAM16 HMGCL CSTA TKT HOGA1 RPGRIP1L KCTD7 GFM1 TH SLC3A1 CABP2 AMPD1 EXOC7 LIM2 SDHAF1 KLHL40 ERCC2 ZNF423 ARG1 CNTNAP2 NRL SHMT2 SC5D GMPPB TMEM70 RFT1 ALG12 MCCC2 PAPSS2 RINT1 SCNN1A AKR1D1 HARS2 AP4M1 MCOLN1 ACTL6B NDUFS2 MUTYH ACTA1 CFAP410 SLC5A5 ABCA3 NCF2 DDR2 PEPD MITF VPS13D ASCC1 IFNGR1 DNAH1 ARPC1B GJA1 COL6A3 CFAP53 LTBP3 TIAM1 MAPKAPK5 DDHD2 RELN IGFALS RARS1 SDHA CLN6 PRDX1 VPS37A ALG2 FKBP14 MTHFD1 INSR BMP15 TUBGCP4 PUS3 HFE EOGT SLC39A8 SHROOM4 PCSK1 CHAT CYP4F22 KRT5 ADAMTS3 ITGA7 PDE10A RNPC3 ST3GAL5 CYP11B2 AGBL5 KRT10 EFEMP2 NLRP7 TBX6 MRAP CARD9 GRM1 C6 PARS2 ODAD1 PI4KA VRK1 CDH23 GCK ZAP70 YARS2 NNT TMEM216 PKHD1 MLC1 DHTKD1 PHOX2A YY1AP1 ODAD3 NAGLU DNAAF4 CWC27 SELENBP1 GPAA1 LDHD TP73 PTPN14 SLC7A7 TRIP11 NKX3-2 DIS3L2 PIGP TTC8 PRUNE1 GRHL2 RAB3GAP1 DOCK7 ETFDH HEXB GLUL GUCY1A1 GLRA1 TEX15 ALDH1A3 GUCY2D GRAP CUL7 GATC AGTR1 ALDH3A2 ACTL9 CHRDL1 SUOX MED23 DOK7 PNPLA6 ETFA IGFBP7 FLG2 VPS13A PIEZO2 SLC24A1 ECHS1 TREM2 GALK1 USP9X TYROBP MPV17 NADSYN1 DTNBP1 DPM1 CRTAP MFSD8 ELAC2 HK1 GGN POLR1C DNAL1 COQ8B INVS MLPH FBXL3 CFTR DGKE PDP1 FDFT1 COL4A3 MPDZ ALG9 ABCC6 THG1L MSH2 MRPS2 SCUBE3 SGPL1 SMARCAL1 POMGNT1 PAX7 XYLT2 SLC26A3 EXOSC2 COQ8A PLOD2 ITGA3 TYRP1 MMP9 PAM16 RSPH3 DCLRE1C IQCB1 ICOS PLEKHG5 INPPL1 COLGALT1 KIAA1549 APTX CD19 DPM2 TWNK OPA3 COX20 HYAL1 MTRR MAGI2 TMEM38B EDEM3 RSPO1 TSHR RCBTB1 PMFBP1 CABP4 LIPN SLC35A3 AICDA PRG4 ST3GAL3 GDF6 ACADM HARS1 FSHR RAB3GAP2 TRPM1 ZP1 THUMPD1 NDUFS8 ESR1 NEK8 C19orf12 VPS51 TUFM SKIC2 GAN SYNJ1 PRSS12 MDH2 ACP4 BBS10 BSCL2 NDUFB8 CTSF ADPRS YIF1B CD3G PAX3 FOXI1 MTRFR CD27 ZNF699 PCYT1A C8A CHRND CASR SPEG SLC7A6OS SAMD9 VPS45 USH1G FAM20C COL9A3 PGAP1 MICU1 SCN9A TMEM63C DNMBP CEP152 CASQ2 ALOX12B DDX59 DNAAF11 TUBGCP6 NDUFS3 PIGS PIP5K1C GHR RARB ARHGEF9 PHGDH IARS2 GTPBP2 LRPPRC SLC52A2 RETREG1 B9D2 IYD PYGM ELP2 REN OPN1LW P4HTM MPI KCNJ16 LDHA NFASC ACAD8 NCKAP1L RDH12 RAB23 CPAP TTI2 SPARC FBXO7 SAG TULP3 MFSD2A PPP1R15B SPINK5 SBDS NALCN CCN6 CFL2 GFRA1 NDUFA10 RECQL4 RFXAP CRB2 CIT MPC1 PRICKLE1 LZTR1 FAH RELT HEXA GATM CDHR1 FREM1 CLN3 PFKM PPCS SPTBN2 PRX AGPAT2 FUT8 G6PC1 PAH LMF1 WASHC5 SPAG1 LSS ZNF408 CEBPE NPHS2 TCF12 RNF170 SMPD4 TTC19 TACO1 ALG8 NHLRC1 PYGL FLNA NME5 ABCD4 UQCRB ERLIN2 SLC24A5 CLDN14 MSH5 APRT TRIM32 HACE1 SGCA FOXE3 KIAA0825 ERCC3 AURKC MESD CTSK ACE DOLK RIC1 CEP83 IHH SLC5A6 IFT80 ZFYVE19 NT5E ATF6 CEP55 PEX13 GUSB PNPLA1 TENM3 INS FLG POMT1 NADK2 TRMT10C KERA ATP5F1D RLBP1 TRAK1 ORC1 SCYL2 COX6A1 ACAT1 ISCA2 ZP2 ISCU AQP2 FOXN1 PIK3C2A RNF220 FREM2 SECISBP2 IL1RN MRE11 QDPR PLD1 PMPCA DNAH11 EIF2B4 IFT172 SLC27A4 PEX7 REC114 TCTN3 IL2RA CTU2 CLEC7A EYS WDR1 GDAP1 STN1 VPS41 SHQ1 XPC FAM149B1 ABHD16A EXT2 HERC2 MTMR2 PLCB1 GIMAP5 BBS2 SPG7 TMPRSS3 SLC25A42 HADHA ROM1 PLCB3 TCTN1 FIG4 ATIC ALS2 ARSB TGM1 RARS2 B4GAT1 DNAAF2 SPINT2 SLC30A10 PATL2 MYSM1 WDR72 SLC39A14 FYB1 NAXD POMT2 AMPD2 ADA FGFR3 RAD50 MOCS1 SLC25A15 HLCS LACC1 FTO EVC ACO2 GPD1 GZF1 ALX4 ERCC8 IPO8 ALG6 SELENON LRIG2 GGCX DNAJC12 TOGARAM1 DNAAF6 B3GALNT2 SNIP1 NMNAT1 PLEC ALPK3 ANK1 BPNT2 FMO3 ATP6V1E1 UNG CLRN1 AP3B1 PHKA1 IER3IP1 CLDN19 TMC1 HR SAMHD1 IFT56 PEX11B CNNM2 PIGK RBM10 PNPO HEPACAM UFSP2 ALDOA GLI1 ASPM ROR2 BBS4 PCCA TMCO1 TSPYL1 SASS6 CRPPA ESPN ABCG8 CEP41 LPIN1 PDSS2 LAMB1 MANBA TAF6 NARS2 BBS7 FZD6 ACBD5 UCHL1 UBE3B AGT MYH3 SLC12A1 IFIH1 NSMCE2 IFT140 DCT HESX1 TACSTD2 SPR PCDH15 TTLL5 STAT2 DHX38 TRAPPC4 KRT14 CRLF1 ADAMTS17 LAMB2 EXTL3 DSP GP6 DES FBXL4 TPI1 SFTPB USB1 CDIN1 GM2A NDUFV2 DDB2 MBD4 NLRP1 KDELR2 ALAD UFC1 ITPR1 PTH COA6 TXNDC15 DYNC2I1 CD36 ANO10 ATP8B1 STAMBP TMEM237 TAC3 KCNJ1 SEC24D BCS1L MYO18B NIPAL4 DPYS MMUT GRN DPY19L2 TNFRSF13B PLCE1 EMG1 DPYD PPIL1 IFNAR1 LNPK RAD51C GALT PNPT1 FKBP10 LDLR NDUFAF2 NEMF ANO6 VWF PROC ITGA6 BRCA1 EPRS1 ALG11 PEX6 IL17RA KRT1 GRID2 CYP11B1 SACS CYB561 ALDH6A1 PNLDC1 AGXT TMPRSS15 TMEM94 KRT85 SERPINC1 VWA1 OXCT1 COL6A1 BUB1B UGT1A1 HSPG2 SLC29A3 LAMB3 KLHL41 RTTN PQBP1 GMPPA CPS1 DSC3 D2HGDH RBCK1 LOXL3 BTK B4GALNT1 CLCNKB DNAH2 EDARADD PYCR1 TTPA ELP1 PRKN CCDC47 PDE2A BLTP1 ADAM9 EXOSC3 LARP7 ABCC2 TJP2 ATP6V1B1 CTSD TALDO1 EPS8L2 CPN1 RAB18 EXOC6B ASPA ATP7B CYP7B1 IFT27 PDE6B PDHX MMACHC CPLANE1 GHRHR WRAP53 PIK3CG LTBP4 C1QBP SLC10A1 DHH ZBTB24 GTPBP3 KYNU TK2 JUP CYP1B1 PMP22 PIGW PPIP5K2 NPHS1 SPG21 LAMA2 ZMPSTE24 LARGE1 SLC17A5 LPL ZNF469 MAN2B1 CYP24A1 STX11 BRF1 KRT25 MERTK MYH7 AMN CLCN1 CFAP91 SCNN1B VDR CRYBB3 ABCC8 LPAR6 CR2 ASNS SCYL1 CCNO HKDC1 CLPB RDX ERCC4 DMP1 DNAAF5 BCKDHB TRAPPC2L DNMT3B AP4E1 SCARB2 PKLR CTC1 COLQ EIF2AK4 KLHL7 DNASE1L3 ODAD2 IGLL1 PNKP ABCA4 MCM4 CARMIL2 MEI1 MMAB TBCD TSPEAR DSG3 TLE6 FA2H DARS1 SYP PDHB MPDU1 TDRD7 CNTNAP1 DUOX2 KATNB1 ALG14 DYNC2I2 SFXN4 SOD1 GBA2 CEP290 PLCD1 PRF1 PEX2 LRPAP1 ODAPH NUP107 TAF13 COQ9 ADD3 MTTP CFI STAR MMP21 PIGG IDH3B PGAP3 LHFPL5 WNK1 LCA5 ENPP1 WDR81 BMPER KIF1C ADAMTS18 CACNA1D GAMT EIF2AK3 DPM3 TEX14 CDCA7 UROD COG5 FGD4 ABHD12 IL2RB ABCA12 SI EXOC2 PRDM5 LGI4 SURF1 IL6ST GFM2 MCM9 TMEM138 TMEM218

Column: 41525_2022_344_MOESM9_ESM.xlsx-Gene_list-Unnamed_8; 41525_2022_344_MOESM9_ESM.xlsx-gnomAD-symbol
Caption: Disease prevalence for 405 genes associated with AR monogenic diseases were estimated (Supplementary Dataset **8**)  Dataset S8
Genes (404): DDX11 GNMT RFX6 CSGALNACT1 HMGCL ESR1 FOCAD SLC6A6 ZNF526 CLDN1 PDE10A CTU2 PDP1 UPB1 ADAMTS13 CPE IL11RA CAPN15 KLKB1 ATP2A1 EXOSC2 MPC1 AFP GALK1 CABP4 EXOSC5 TMPRSS6 OXCT1 CFTR SLC30A9 SLC46A1 CILK1 LYSET L2HGDH SLC12A6 ELMO2 NPR3 DCPS NADK2 CDK10 HSD17B3 TGDS PKDCC RAD50 ACOX1 SMOC1 CAST WRN LRP2 PAH GCGR SLC5A1 CEP55 FLVCR2 TBXAS1 SLC12A3 MED25 CARS1 PAPPA2 HACE1 FTCD UBE3B RBP4 SLC39A4 SORD OGDHL DHCR7 ALDH3A2 MICU1 ATIC GLUL SLC9A1 SUOX NRROS UBR1 GGPS1 DPYS JUP RNF216 FITM2 POC1A CNNM4 GSC LIPT1 TGFB1 TKFC TBX19 DNAJC30 DNAJC3 FH HTT TMEM260 RBL2 C6 NBN AASS ASPA QARS1 GTPBP2 C5 SPRTN ACBD5 TASP1 DSG3 DHODH FUCA1 TMPRSS15 C4A ALDH5A1 VPS13B BRF1 CLDN10 SLC25A3 FARSB STRADA CTSA SLC1A4 RIN2 LMF1 PPP2R3C MARS1 YIF1B ALMS1 HTRA1 GUCY2C JAM3 SH3PXD2B KIDINS220 EIF4A3 XRCC4 SP110 PRG4 CCDC47 EXTL3 HS2ST1 IL1RN TELO2 SMO COX4I2 WLS KIFBP TKT ALDH6A1 ACAT1 C12orf57 IRX5 BCHE BMPER DSC3 KCNJ16 MAPKAPK5 CD8A IGFBP7 LAMC3 HAVCR2 SLC1A1 TMEM53 CHRM3 B3GLCT PEPD IFT56 KCNA4 DHTKD1 MGP ROGDI MSMO1 NUP188 GPD1 GLYCTK CCDC174 ATOH7 SLC25A42 LRRK1 CTSK LIAS FMO3 SNAP29 KLC2 PSPH NKX3-2 CEP19 POLR3GL LYST FOXE1 ADSL HINT1 ASPH MPO CHSY1 THOC6 SELENBP1 SLC22A5 DDC MAN1B1 ANTXR1 HMOX1 HMX1 FLNB FLVCR1 PRIM1 ANAPC7 ACP5 DHCR24 NCAPG2 YY1AP1 FAN1 SLC35A3 TBX4 EML1 CRIPT PLOD3 LIG4 HMGCS2 MMP2 SERPINF2 LTBP3 ATP7B MAB21L1 CA12 BANF1 GALE SARS2 OAT GORAB ALDOB SLC7A7 B3GAT3 OTULIN STAMBP DARS1 TANGO2 FIBP FBP1 LMAN1 SIX6 KRT18 TRIM37 CCDC32 RFC1 ST3GAL5 IPO8 LIPA SC5D EMC1 BLTP1 ASL F13B TXNL4A RBM8A EMG1 ITCH ARG1 DIS3L2 SLC35D1 EXT2 SCARF2 CTDP1 FAR1 ACY1 SAR1B IGFALS TREH IHH MTTP PLCB3 RCBTB1 MLYCD MRE11 AAAS ABHD12 TBX15 GZF1 WDR1 SLC29A3 LONP1 PRMT7 FDXR OXR1 ZNF407 CDH11 CACNA2D2 P4HTM SLC25A15 CPN1 PCYT1A TUBGCP2 BEST1 LAMA1 LPIN1 UNC45A LIPC GMPPA SOX18 USB1 CD55 SLC34A3 DCAF17 POMC ABAT VPS13A LRRC32 FGF5 PLA2G7 RNF168 PKLR SMARCAL1 HIBCH CCN6 CTH HSD11B2 INPPL1 PPA2 PIK3C2A SOBP SLC33A1 AGA AP1G1 LARP7 TAPT1 SPINK5 EIF2AK3 SLITRK6 PTPN14 SUMF1 ATM CYB5A ACADVL FOXN1 ZNF699 MED17 SLC25A20 SLC10A7 HERC1 GALC CYP4V2 ZNHIT3 ETHE1 UBR7 HYLS1 TTPA WDPCP ECHS1 CHST6 IGF1 MTHFD1 FERMT1 ADAMTS18 POMP HGD NSMCE3 MTX2 RIMS2 IVD TF MCM3AP TSPYL1 TULP3 TBC1D7 RTTN ECM1 PADI3 P3H2 CACNA1D ACO2 DIAPH1 APRT HHAT SLC2A10 LACC1 SGO1 IARS2 DMGDH TALDO1 TCN2 COL27A1 ANTXR2 XYLT2 SQOR SIL1 TNFRSF10B IARS1 ALB SLC34A2 MYMK MCEE AK2 MYF5 CYP27A1 HSPA9 TMCO1 MASP2 PLXNA1 TBX21 TAF6 ASNS AP1B1 RIC1 CFD GPSM2 CHRNA3 ACADSB VPS33A FAM20C DNASE2

Column: 41525_2022_344_MOESM9_ESM.xlsx-Gene_list-Unnamed_10
Caption: Disease prevalence for 405 genes associated with AR monogenic diseases were estimated (Supplementary Dataset **8**)  Dataset S8
Genes (401): WLS GALK1 KCNJ16 HHAT AP1B1 TMEM53 INPPL1 HIBCH TBX15 DDC FITM2 CYP4V2 ESR1 DHODH SPINK5 SLC1A4 SLC25A3 SUOX MICU1 IARS1 LRP2 TULP3 CYP27A1 PAH SC5D SNAP29 SPRTN CCN6 UBR7 HACE1 TF SLC35D1 ECHS1 C6 COX4I2 EMC1 RNF216 CAPN15 SLC6A6 DHCR7 GZF1 SLC33A1 FAN1 ATIC C5 IGFBP7 F13B PPA2 SLC1A1 SAR1B HSD11B2 DPYS GALE PLOD3 TXNL4A CFD NRROS POLR3GL LARP7 SLC25A15 IGF1 SELENBP1 RAD50 TMCO1 FLNB PKLR CILK1 CRIPT FERMT1 WDPCP FOXN1 CTDP1 CNNM4 LIAS C4A SLC46A1 SCARF2 ST3GAL5 SMARCAL1 FBP1 ASPH IL11RA IFT56 DMGDH MSMO1 AAAS MPC1 LAMC3 ANTXR1 FH ASPA ABHD12 MMP2 ARG1 DNAJC3 GALC CD55 IARS2 CABP4 POC1A TKFC YIF1B VPS13A USB1 ACBD5 JUP SIX6 SLC29A3 MTX2 IGFALS DCPS ACADVL MCEE CCDC174 ALB BEST1 HSPA9 SLC2A10 BRF1 CCDC32 XYLT2 ZNF699 SLC9A1 TRIM37 TCN2 UBE3B TELO2 BLTP1 TKT FOCAD PLCB3 STAMBP HSD17B3 SLC10A7 GTPBP2 BCHE GPSM2 TMEM260 PKDCC ROGDI TMPRSS15 LMAN1 AGA TBX4 JAM3 CTSK TGDS MED17 NKX3-2 OXCT1 KLC2 ECM1 FLVCR2 P3H2 GLUL HGD KRT18 CLDN10 CCDC47 ANAPC7 SLC30A9 HMGCL TASP1 POMC MYMK ACY1 TMPRSS6 DHCR24 CSGALNACT1 TBXAS1 KIDINS220 SH3PXD2B POMP EXTL3 EXOSC5 P4HTM CYB5A OXR1 CD8A ACADSB MTTP XRCC4 LRRC32 FDXR PDE10A STRADA NADK2 SLC34A2 DSC3 PSPH PIK3C2A SMOC1 SLC22A5 SQOR CACNA2D2 GLYCTK HMGCS2 AP1G1 KIFBP PTPN14 ATP7B LONP1 OTULIN PLA2G7 TREH ANTXR2 ATM DIAPH1 PAPPA2 DNAJC30 APRT IRX5 RBM8A TALDO1 CEP19 CEP55 CACNA1D LYST MAB21L1 CARS1 FLVCR1 PPP2R3C ALDOB TNFRSF10B HYLS1 PRIM1 UNC45A GORAB PADI3 EIF2AK3 SGO1 GMPPA DHTKD1 SLC7A7 GSC LIPA HTT SLC12A6 SLC25A42 CHRNA3 GNMT ALDH6A1 ETHE1 ADAMTS18 LIPC LPIN1 MPO SARS2 CHSY1 LIPT1 DSG3 RIMS2 EXT2 BMPER CDK10 HS2ST1 TTPA DNASE2 ELMO2 FUCA1 THOC6 SLITRK6 IPO8 SORD L2HGDH MYF5 DDX11 PRG4 NSMCE3 MLYCD CFTR AFP CAST ACO2 ZNHIT3 RBL2 MAPKAPK5 PEPD COL27A1 ADAMTS13 RFX6 RFC1 ASNS ZNF526 ALDH3A2 ALMS1 TAPT1 SLC12A3 RNF168 ACAT1 UPB1 TAF6 UBR1 ALDH5A1 SLC25A20 ASL PLXNA1 CTSA AASS MCM3AP ATP2A1 EIF4A3 ATOH7 MRE11 TGFB1 SOBP CTU2 LIG4 PDP1 AK2 VPS33A SLC39A4 GGPS1 VPS13B CA12 ABAT ACOX1 LTBP3 RTTN KCNA4 LAMA1 CHST6 FAR1 C12orf57 DIS3L2 B3GLCT BANF1 GUCY2C HINT1 SIL1 TUBGCP2 DARS1 FGF5 B3GAT3 RIN2 SLC34A3 NBN HMOX1 ACP5 CLDN1 WRN CDH11 KLKB1 MASP2 LACC1 FARSB CPN1 MED25 YY1AP1 MARS1 TSPYL1 GCGR RCBTB1 MAN1B1 SP110 NPR3 TBX19 QARS1 WDR1 TBX21 IVD ADSL SUMF1 SERPINF2 LYSET NCAPG2 RIC1 LRRK1 HAVCR2 DCAF17 OGDHL SMO RBP4 SOX18 CTH LMF1 NUP188 HMX1 OAT PRMT7 FTCD FOXE1 FIBP HERC1 MGP FAM20C SLC5A1 IHH SLC35A3 ZNF407 IL1RN EML1 EXOSC2 GPD1 TANGO2 MTHFD1 CPE HTRA1 CHRM3 FMO3 PCYT1A

Column: 41525_2022_344_MOESM9_ESM.xlsx-Singapore-Gene
Caption: Disease prevalence for 405 genes associated with AR monogenic diseases were estimated (Supplementary Dataset **8**)  Dataset S8
Genes (328): HHAT LYST PKDCC LRRK1 IGFBP7 SUOX CFTR LIPA LAMA1 TUBGCP2 NCAPG2 GNMT SIL1 SLC35A3 CTSA FITM2 KLC2 EMG1 MGP ITCH RBL2 MED25 ROGDI DHCR24 SC5D MICU1 KIFBP ALB CNNM4 SP110 PEPD CILK1 CYP27A1 PIK3C2A CCDC47 TAF6 POMC IGF1 SLC6A6 CD8A ASPH ABHD12 ALMS1 WRN ACAT1 PAPPA2 YY1AP1 GALE MARS1 SLC29A3 MPO PKLR RIMS2 IARS1 SLC10A7 UNC45A TASP1 USB1 SLC7A7 LRP2 CCDC32 MCM3AP SLC34A2 HGD LIAS DHTKD1 HYLS1 ACADVL ATIC KIDINS220 ANTXR2 RFC1 GALC CTU2 LAMC3 IL1RN MTTP ECM1 HSD17B3 ALDH5A1 SGO1 IARS2 FIBP GUCY2C FLNB PDP1 FOCAD DSC3 CEP55 PRG4 ZNHIT3 SMO NADK2 SLC39A4 DHCR7 ALDH3A2 PAH MYF5 GPSM2 STAMBP LMAN1 STRADA HINT1 PTPN14 B3GAT3 CACNA1D FUCA1 TREH SMOC1 LARP7 ADAMTS18 FTCD TXNL4A F13B SARS2 FMO3 HACE1 CFD AK2 MTX2 GLUL LIPC C5 MASP2 SLC25A15 SPINK5 RBM8A TGDS HMX1 COL27A1 NKX3-2 ACADSB SUMF1 LIG4 COX4I2 TANGO2 FLVCR1 CA12 UBR1 RCBTB1 TSPYL1 LIPT1 DARS1 ASPA HMOX1 GORAB P3H2 OXCT1 DPYS ALDH6A1 ETHE1 TBC1D7 C12orf57 SQOR PLA2G7 FAN1 PRMT7 OTULIN PDE10A CHRM3 PSPH CABP4 L2HGDH HAVCR2 ATP7B VPS13B TAPT1 P4HTM TULP3 UPB1 TGFB1 NBN CACNA2D2 MYMK PLOD3 IFT56 SLC1A1 AFP DCAF17 DNAJC3 CEP19 CSGALNACT1 FGF5 HIBCH MLYCD FOXN1 ZNF699 LMF1 ACOX1 CHRNA3 MMP2 SELENBP1 SNAP29 RAD50 DDX11 DCPS TALDO1 XYLT2 SORD ADSL HMGCS2 OAT GLYCTK ATP2A1 DDC UBR7 MAB21L1 EXOSC2 GCGR CYP4V2 CTDP1 SLC2A10 FAR1 MSMO1 JUP TF SLC12A6 SLC9A1 IVD DMGDH RIN2 SH3PXD2B DIAPH1 RNF168 MTHFD1 CHSY1 TNFRSF10B FAM20C SLC12A3 ADAMTS13 ST3GAL5 XRCC4 TMPRSS15 FLVCR2 NPR3 QARS1 BMPER EML1 DSG3 AAAS FERMT1 LONP1 CTSK FH EMC1 PPA2 ATM BLTP1 ARG1 BEST1 ECHS1 CDH11 EXTL3 CPN1 UBE3B SOX18 CARS1 AASS WDPCP RTTN TRIM37 SLC25A20 TCN2 MRE11 TELO2 ASNS EXT2 NSMCE3 C6 VPS33A ACBD5 SLC34A3 ASL LPIN1 DIS3L2 HSPA9 AGA DHODH CTH RNF216 VPS13A SCARF2 PLXNA1 OGDHL CHST6 ALDOB BRF1 ZNF526 ANTXR1 HMGCL FDXR TMPRSS6 INPPL1 KCNJ16 ACY1 HTT SMARCAL1 TKFC HERC1 SLC25A42 IL11RA TKT SLC30A9 APRT RBP4 BCHE CLDN10 CCDC174 GPD1 PADI3 GALK1 GMPPA SLC22A5 SLC1A4 HTRA1 CD55 LTBP3 CAST TTPA CDK10 GGPS1 MAN1B1 FBP1 POLR3GL KLKB1 SPRTN TBXAS1 ACO2

Column: 41525_2022_344_MOESM9_ESM.xlsx-ChinaMAP-symbol
Caption: Disease prevalence for 405 genes associated with AR monogenic diseases were estimated (Supplementary Dataset **8**)  Dataset S8
Genes (370): TTPA DIAPH1 RNF168 SIL1 DHCR24 PAH MCEE ADSL IGFBP7 TMEM53 KRT18 LIPA SLITRK6 TBXAS1 BMPER GPD1 CTU2 RBL2 WRN STRADA DSC3 TREH ACOX1 TF PEPD CHRM3 FLVCR2 PKDCC GPSM2 SMARCAL1 HSD11B2 LIG4 CYP4V2 SLC7A7 TSPYL1 GLUL GALK1 CCN6 DNASE2 B3GAT3 LACC1 NPR3 DDC TUBGCP2 SLC46A1 AASS EMG1 CTDP1 KLKB1 COL27A1 SLC5A1 LIPC TMPRSS6 GNMT ATP7B MTHFD1 APRT FERMT1 TMEM260 EML1 MAPKAPK5 SLC25A20 CDH11 SUMF1 AGA IPO8 UNC45A CEP55 LRP2 DHCR7 LYST PDP1 CLDN1 INPPL1 L2HGDH TBX19 HTT ARG1 SLC35A3 HMOX1 ASL SLC39A4 WDR1 OTULIN SMOC1 P4HTM TXNL4A ANTXR2 HGD TANGO2 CILK1 RFC1 CAPN15 MTTP KIFBP TBC1D7 ALDH5A1 ATP2A1 RBP4 PRMT7 MRE11 FAN1 TULP3 WLS BLTP1 CHST6 GMPPA SLC33A1 IVD LPIN1 KCNJ16 IARS2 RBM8A HMGCL GGPS1 SIX6 LAMC3 STAMBP GALC RIMS2 ALMS1 LIPT1 FH SLC6A6 ATM GCGR KIDINS220 SOBP RCBTB1 MAB21L1 FMO3 FITM2 IFT56 NADK2 SLC25A15 EXOSC5 COX4I2 TAF6 PIK3C2A FUCA1 IL11RA DMGDH XYLT2 GZF1 BCHE LAMA1 HSD17B3 HYLS1 HINT1 SLC9A1 VPS13B CLDN10 DHTKD1 SLC34A3 FLVCR1 AFP ACP5 GTPBP2 CABP4 CHSY1 GSC TALDO1 ALDOB ACAT1 PRIM1 MAN1B1 SLC1A1 TRIM37 SLC22A5 NUP188 DSG3 ATIC LTBP3 NCAPG2 CSGALNACT1 WDPCP RIC1 DDX11 MMP2 HTRA1 MCM3AP UBR1 PRG4 CTH ELMO2 C12orf57 SLC2A10 IARS1 SLC35D1 CPN1 RIN2 BRF1 SLC1A4 CACNA1D ASPH PDE10A SH3PXD2B ATOH7 TKFC TASP1 SLC34A2 CD55 LMAN1 MPO RNF216 JUP PADI3 LRRK1 CTSK POLR3GL CNNM4 CCDC32 SPRTN DIS3L2 SPINK5 ALB SLC29A3 SORD MYMK DHODH ZNF407 OGDHL PCYT1A PAPPA2 HERC1 OXCT1 DCPS AAAS ABHD12 TCN2 C6 ADAMTS13 ALDH6A1 YY1AP1 B3GLCT ECM1 USB1 IL1RN CHRNA3 ETHE1 HIBCH CTSA ANTXR1 GUCY2C MICU1 DARS1 P3H2 SLC12A3 CYP27A1 CEP19 CCDC174 FARSB SLC12A6 MARS1 LONP1 SNAP29 IGFALS GORAB TMCO1 TGDS SARS2 HAVCR2 ACADVL MGP HHAT FLNB SGO1 GLYCTK ST3GAL5 SLC30A9 MYF5 ZNF526 ACADSB FDXR CD8A ZNF699 XRCC4 SAR1B LARP7 MED17 MASP2 TKT FOXN1 TBX15 QARS1 MLYCD MSMO1 EXOSC2 FGF5 KCNA4 FOCAD MTX2 SELENBP1 PPA2 CA12 SOX18 DNAJC3 EXTL3 ABAT TAPT1 OAT UPB1 CFTR CDK10 C5 BEST1 CAST SQOR CACNA2D2 THOC6 FBP1 FIBP TMPRSS15 ITCH RTTN RAD50 TELO2 POMC DNAJC30 EXT2 UBE3B HSPA9 AP1B1 PPP2R3C ACY1 HMX1 PTPN14 VPS33A PLA2G7 HMGCS2 CPE SP110 TGFB1 DPYS ECHS1 RFX6 EMC1 ASNS SMO ESR1 TNFRSF10B F13B AK2 DCAF17 EIF2AK3 SC5D LMF1 PSPH FTCD ROGDI NBN LIAS VPS13A SUOX SLC10A7 MED25 ALDH3A2 ADAMTS18 ACBD5 SCARF2 HACE1 ACO2 PLCB3 GALE YIF1B POC1A TBX4 PLOD3 FAM20C ASPA

Column: 41525_2022_344_MOESM9_ESM.xlsx-WBBC-symbol
Caption: Disease prevalence for 405 genes associated with AR monogenic diseases were estimated (Supplementary Dataset **8**)  Dataset S8
Genes (338): RCBTB1 GTPBP2 LPIN1 GZF1 KIDINS220 ATM B3GLCT CCDC47 B3GAT3 GUCY2C TSPYL1 FUCA1 KRT18 C4A FOCAD MTX2 TELO2 CNNM4 FERMT1 SLC1A4 TKT BMPER LMAN1 GORAB SLC25A20 CEP55 FLVCR2 SLC39A4 HTT JUP PKLR SCARF2 EIF4A3 IRX5 GALE IL1RN IARS2 TRIM37 CCN6 DCPS CTSA EML1 ZNF526 HACE1 FBP1 QARS1 CA12 COX4I2 TCN2 RIC1 CAST VPS13B DIS3L2 AP1B1 L2HGDH DPYS MAN1B1 DMGDH IL11RA CYB5A MLYCD KLKB1 GALC UPB1 TANGO2 CDK10 BLTP1 TAF6 ESR1 HTRA1 ADSL TBX19 F13B VPS33A ATP7B IVD SLC34A2 TUBGCP2 PADI3 NUP188 LAMC3 ST3GAL5 IHH PEPD WRN AK2 BCHE TAPT1 MPO TF ZNF699 FGF5 LACC1 C6 CYP4V2 LONP1 CARS1 ABAT RFC1 RNF168 ALDH3A2 LYST FAN1 ACAT1 FLNB ALDH6A1 TMEM260 CHST6 UBR1 MYMK SQOR ALMS1 GLUL DSC3 HMGCS2 IPO8 CTU2 LIPC HSD17B3 HYLS1 TMPRSS15 MPC1 PRMT7 HINT1 RIMS2 OXCT1 PRG4 NKX3-2 CACNA2D2 VPS13A HHAT AFP DDX11 SELENBP1 GCGR FAM20C NBN FTCD ACADSB PPA2 FLVCR1 DNAJC3 TMPRSS6 COL27A1 RTTN SLC2A10 CHSY1 ASPH POLR3GL HIBCH ATP2A1 AASS GMPPA BEST1 IFT56 CILK1 ADAMTS13 SC5D ASNS ABHD12 PCYT1A SLC12A6 SORD MCEE CFTR CD8A EXOSC5 CYP27A1 C5 ACADVL HAVCR2 CTDP1 LARP7 KIFBP TTPA MYF5 PAPPA2 IGFALS CCDC32 JAM3 SLC22A5 INPPL1 ETHE1 DHODH CEP19 TREH TMCO1 ACBD5 CHRM3 HGD RBP4 SMOC1 EXT2 SLC25A15 MASP2 RIN2 TXNL4A RFX6 PDP1 IGFBP7 P3H2 PTPN14 SARS2 C12orf57 TALDO1 SUOX CHRNA3 PAH XYLT2 LAMA1 ECM1 HSD11B2 MCM3AP OXR1 GNMT SLC12A3 CPE XRCC4 EMC1 PPP2R3C LIPT1 CTH P4HTM SLC34A3 MICU1 DSG3 TULP3 DDC PDE10A ADAMTS18 ACY1 USB1 ATIC MTTP MARS1 FH DNASE2 AAAS MAPKAPK5 RAD50 EXOSC2 FOXN1 ACO2 DHCR24 TBXAS1 SNAP29 CPN1 CSGALNACT1 EIF2AK3 NCAPG2 FDXR MRE11 FOXE1 TGDS SLC9A1 TMEM53 GALK1 HSPA9 TKFC LTBP3 FARSB GPSM2 LIG4 RNF216 SLC30A9 DHTKD1 ANAPC7 HERC1 ZNHIT3 OGDHL CACNA1D CLDN10 FIBP CFD CD55 SMO SLC7A7 SP110 LIAS SLC35A3 MTHFD1 GPD1 UBE3B MED25 EXTL3 PLA2G7 IARS1 STAMBP KCNJ16 PLXNA1 YIF1B SOBP ASPA BRF1 ALDH5A1 SLC29A3 STRADA YY1AP1 PLOD3 MED17 GLYCTK HMGCL WDPCP ANTXR1 DARS1 SMARCAL1 PLCB3 TBC1D7 ALDOB SPINK5 PIK3C2A FMO3 SLC6A6 SGO1 ECHS1 POC1A WDR1 APRT LRP2 UNC45A CABP4 NADK2 SERPINF2 DHCR7 ARG1 SLC25A42 HMX1 CTSK SLC10A7 TNFRSF10B ASL EMG1 LMF1 DIAPH1 ANTXR2 LRRK1 CCDC174 ITCH
